Paper: PMC8085575
Gene lists read by software from the paper's tables and supplementary files (Rummagene). Names were converted to human gene symbols, whatever the organism studied; row order is not kept.

Column: Table_3.XLSX-TC_DEGs_limma-Unnamed_0
Caption: Figures 9E–H. The corresponding details of DEGs identified in four tissues are found in **Supplementary Table 3**  The detailed information of the DEGs obtained among AD and control groups in four tissues  Click here for additional data file
Genes (2202): STXBP1 OR5D13 SLC25A12 IGFBP3 GLYATL1 GHDC NAB1 SCARA3 RNASEH2A KHDC3L TMED10 TRAM1 COQ4 LMNTD2 EOMES PLPP3 EGR1 MCM9 LCN1 SEC24A SLC35A5 PHB1 GEM RRP1B AFF1 ZNRF3 LONRF2 OR1N2 COXFA4L2 RFX1 DDIT4L DENND1B ITIH1 POLR2L C6orf15 PRICKLE1 FGF9 ATP1A1 CMYA5 AEBP1 KTN1 BANF2 ADGRV1 HEY2 FBLN5 RTP1 PRSS8 CMKLR1 ZBTB47 TNFRSF11B CRACR2A SH3BP4 RPH3A KAT2B DRC10 SLC9A2 DUSP1 ABHD4 EMD SASH1 CSTL1 MYO1C LTBP2 SPATA22 PTP4A3 SERPINA10 PLCH2 OR51B2 POLI GUCY1B1 SERTAD1 ATP2A2 PAIP2B MYH11 CCDC136 GPI GRIN2A GADD45G MYBPHL MOB3A PVALB IL1R1 FIGNL2 MARK4 ZSCAN9 KATNA1 PROCR CLDN5 RUSF1 DNAL4 SYP GCHFR LCOR ANAPC16 TRHDE GOLGA8B DKK2 LMOD2 PRY PGM2 RP2 NAT16 C1S MYT1L TBX21 CDK6 CYP2W1 BGN IQGAP1 RBM33 FMOD MAST2 CCDC61 STMN1 TJP2 TRAF4 JAML RTN4 INPP5J MS4A7 KRT28 KAZALD1 FAM90A1 EFR3B PROP1 ACTR6 ASCL1 FOXP3 NOTCH4 SPP1 ERF MRM3 NMI GALR2 CDK2 ZFP36L1 SULT4A1 ADRB2 RFPL1 SUFU HSPB3 MYH15 CISD1 MTRF1 TUBB2B YKT6 PLCE1 CEP104 CIB2 IPO8 LAMB2 SLC6A12 ABCC8 CD52 TMEM150B LNP1 CCDC170 NHERF2 FSTL5 FOXJ2 CARMIL1 RETREG2 OSBPL1A FBXL3 SNAP91 YBX2 OTUD7B SLC13A4 GLRB CYP4X1 AHI1 GFER OLFML2B ZNF132 S1PR3 GLUD2 REP15 CD99L2 SASH3 UXS1 SLITRK4 DERA PLCB3 MMP19 HHAT EPX CHGB OR5M1 MTHFSD FNDC5 BARD1 AMBP CKS1B SELL HOPX HSD17B2 KLK13 POR EFNA1 CYSLTR2 CNOT10 KLHL34 ZFP90 LPAR2 FZD9 CDC42EP5 ITGA8 ITPRID2 LEF1 EMCN EGLN1 GDAP1 WIPF2 CES4A ZCCHC4 LST1 TPPP2 DACH1 DPRX CYP2E1 C14orf93 CA10 DOK1 CAPG UGCG SNAP25 HTR3B PRR20B SNX10 ATPSCKMT ZFAND5 CSAG2 TARBP1 UCP1 SERPINA3 FLVCR1 UBQLN2 CDK2AP1 NUDT10 C1orf185 ELP5 ZSCAN1 ACOX2 SGK1 PLXNB1 CAP2 RPUSD1 PLA2G3 CNN2 TLN1 MTFR1 AIFM3 ERC2 YPEL3 P3H4 OR9G4 CD163 TXN2 CIRBP TTR S1PR5 LGALS3BP MT1G FRMD3 NDEL1 NCOA7 XAGE1B DMRTC2 GRPEL1 RHOT2 PELI1 BEX5 ACSF2 AP4B1 PGAM1 SCAMP1 CCDC28A KRTAP5-1 ACTA2 NEGR1 CPT1C BRSK2 STK38L GPAM ZSCAN4 RNF144B CMBL CPEB3 INSL3 TMEM174 CLDN4 FBLN7 CD109 COL10A1 POLE MRPL1 CALD1 PTPRC CPA1 CDH22 ITGB3 TMEM151A MAGEA6 TBC1D21 TERF2IP EFCAB3 APOA5 CIB4 CATSPERT PAK1 TIMM13 SLC7A7 CRIP3 KIF2A THNSL2 WDR5B GATA2 RAB4A MDH1 CYP1B1 TIMP1 PLA2G4B VPS26A RCL1 FOXJ3 LIN7B INA CD5L CAVIN1 NHERF4 ACTL7A SPA17 CFAP57 NAV3 PDK4 ATP6V1G2 KCNG3 PYROXD2 CYP2C9 NOTCH3 EXOSC8 IRX2 DHCR24 LOXL4 SMAD4 TOB2 MYL9 EVA1A LRRFIP1 SUPT7L QDPR BEX4 TMEM191B TMEM63B MLEC ZNF25 LOC100129098 NREP ZBTB18 E2F1 SSPN DNAAF19 IL10RA LOXHD1 SCGB1D1 GCGR HEATR5A MKRN2 CCDC181 CRACR2B SAMD1 DPY19L4 BEND6 WBP2 EMILIN2 ARHGEF35 HPCAL4 GOT1 WWTR1 IFNA10 TGM2 PDK3 PKD2 AMMECR1L TNKS2 MGAM SPP2 CEMP1 MICAL2 ZNF514 MICA SPZ1 NOTCH1 CBARP IFNK SPR HADH PLEKHA8 SLC25A10 CKMT1A CKMT1B SUDS3 SNX13 GABARAPL1 RPAP1 QPRT TUBA4B ACAP3 CALHM3 CAMLG SLC39A7 MBD4 FHDC1 LTBP4 ISYNA1 FAT1 ATXN7 KLHDC3 SYT2 ABCC4 FIBP TBL1X HMGCS2 PRRT2 PTTG1IP C4A GPR26 SLC18B1 LPP IFNG SIGLEC14 EPDR1 NARS1 LDB2 CPA6 PDCD11 NUAK1 NBEAL1 NLRC4 COLEC12 KLF16 CASQ2 PARVA PCDHA4 DOK3 TOR3A ARL8B PRPSAP2 WDR88 KIF1C GPR176 PPARGC1A CLEC2L AKR1C3 SELP AQP7 KRT14 TRIM63 CCDC152 LTK PNMA8A PDIA2 ZNF215 XKR9 RPUSD4 PLXDC2 ACTRT3 OLFM4 POU1F1 FUT2 RGSL1 FOXE3 RDM1 TTC38 PRKCB TBC1D14 PRSS55 KIF5B RAI14 RAB8A PPP5C MBL2 ATP6V0E2 TBC1D10C TUBB4B PCYT1A SCG5 TUBB2A BOC FAM167A SP100 TMEM81 STX4 WIPF1 OIT3 ZNF721 APMAP GPR137C MBNL2 ADORA2A TPM1 KIF19 STON2 PDCD5 PES1 PGAM2 PODXL TBC1D9 MAPK9 NCAPH CGNL1 TMPRSS11B HPRT1 IL3RA FAM111A WWC3 SLC25A14 BMP8A HACL1 MAML2 PPM1H GLS CDIP1 ST8SIA5 HOXC5 EIF4A2 TMEM198 RGS2 HJURP CDH5 INSM1 FOXQ1 GCA ATXN7L3 WSB2 OR6T1 IL2RB CALB1 COCH KIR2DL2 NUDT11 CASP12 NFKBIA MYBPC1 NSG1 NRSN1 DCT H2AC8 GDI1 PRDM5 GNG12 OTUD1 PRR15 BST1 FAM3C SERTM1 ATOH1 HMHB1 RAPGEF3 ZBTB4 POLR3F USP50 PRELID2 ZNF517 C1QTNF8 SEMA3D ARHGEF6 TOMM20 NKX3-1 AOC3 GFAP KIRREL1 MTSS2 ARHGAP44 MYCBP2 TNS3 AFAP1L1 KCNA2 GJB2 OTUD5 KCNT1 HLA-DQA1 MAGEB6B EDA2R MYO10 SNX29 GPR63 TMEM131L CCR4 FRZB TLR4 GLB1L TM4SF18 GLT1D1 OGA CYP1A1 PM20D2 SLC10A6 MTAP RUSC2 ZFAND2A ACTG2 SLC16A1 KDR GPX6 NALF1 GABRG2 ATP5PD CACNB3 GZMA DCN GNA15 RAB3IL1 ZNF648 CHL1 SLC6A5 LONRF1 MFSD1 NUDT17 MOV10L1 RBM17 SYT1 CELSR3 BAK1 GAD2 OAZ2 DEFA1B H4C5 SNRPA1 MEF2D TINF2 NBPF14 FOXF1 CFC1B MAL2 SLC17A7 PGPEP1 FSIP2 TIGIT GABBR2 PPFIA3 TAS2R31 RCAN2 KLK11 SLC35B2 S100A14 MOCS1 SLC6A7 RIPOR1 CAPN6 APBB1 RGR PCDH12 RASGEF1A KRT74 NELFA ST8SIA6 CUZD1 DAND5 RHOJ GOLGA8G TSPYL1 OR52B6 COL5A3 TBC1D8B SLC8A2 SETD1B GARNL3 KCNJ8 CCDC83 NEFM DGAT2 ZNF184 GPR146 FBXO42 AMDHD2 EPOR ITGA10 ACKR5 GSTZ1 EMP3 KDM4A EEF1A2 CCDC88C CEMIP BACE2 NPTX2 ALG1 CAMTA1 EHD2 CEP290 KCND2 FAM234A ADAMTS9 ZSCAN29 CLSTN1 HOXC11 NAP1L2 SLC18A3 SLC2A4 MFAP1 LYRM4 GLDC SIX3 SH2D3A DUSP26 MPPED1 ELFN2 YES1 IRF2BP1 OR8K1 EPB41L3 DNAH17 PPP3CB MPZL1 CDC6 WSCD2 BLOC1S3 MED17 PLSCR2 PERP PREPL C1QTNF4 SPANXD CFAP91 PLEKHH3 TRIM59 TSHZ2 HEPN1 RGS4 CMTR1 PPP3CA POLR2D CSGALNACT1 NEFL FOXO4 SLC12A5 FAM107A PACSIN1 LRRC43 ITPRIPL2 DNHD1 OR2A2 RBP2 LPAR6 CAB39L AARSD1 H2BC12 RASGRP1 CCT8 ITPR2 VDAC3 IGFBP7 CRYGB FAM217A PTPN13 FAM222A NPY2R ATOH8 HIGD1B DYNC1I1 MFSD2A SAMD14 SCTR SH2D4A GAS2L2 SULT6B1 COL15A1 NINJ2 USP6NL MECOM P2RX6 DYNC1LI1 OPRD1 AZGP1 GBP1 HSPB7 MRPS25 KCNA1 RIMS1 CREB3 CRAMP1 ZNF740 NFIA ZNF774 DUSP2 CLIC2 CAMK4 LZIC METTL24 PSRC1 COX7B2 PPP1R3F ATL1 EFNB1 ESAM RGS9 TBX2 CITED4 SPMIP4 GIMAP4 STRIP1 NTMT2 PFN2 CAV1 TTC7A RANBP3L NAALAD2 LRRC49 SH2B1 USP53 CD4 AMOT NINL OR6C65 DNM1 SP1 CLEC4M CLCA4 AHSP VASN POSTN EZR KLHL38 FAP ZNRF1 KDM1B FAM110D RALYL ENO2 ZNF217 NHLRC1 CITED1 C1QTNF5 OR2C3 FGF12 FATE1 MSX1 SRD5A3 WDR53 IFT88 OR2A4 BDH2 DES MYOT FKBP6 EMC9 ATP6V1A A4GNT ASGR1 SPTSSA RIMBP3B ADCY8 SRCAP DEFB113 KLHDC4 OVCH1 CTCF MRPL2 PRELID3B POP1 CPLX1 ZNF575 PYCR2 CREBL2 DHRSX TMEM54 GRIK4 AVEN NR2F2 MOAP1 ADAM29 BOLA2B DIRAS2 SPX GMPR R3HDM1 BPTF GABRA1 GABRR2 CCDC9B MAFK SEZ6 RGS7 CCDC42 CPNE6 OTOP2 RRAS ADORA2B TMEM204 ADAMTS1 SAMD4A CDH1 CDK5R2 CDS1 FNDC11 PRMT3 FAM181B ELOVL5 CNTF KIF5A TMEM187 SENP3 HHEX PROX2 IL36A BMP3 ZBED1 TEX28 STK32C C3 DDX49 SPANXN3 OR8U1 RNF24 PEX11B DOT1L GTSF1L TAGLN3 SPMIP5 ARHGAP4 ARHGEF3 OR13C8 KIAA0513 NAIF1 HOXB5 INSR VTI1A TRABD2A GRIA1 RIPK3 MYOM2 YAP1 DEFB130A ITGB5 VAMP2 SUPT4H1 TRMT6 HMBOX1 ARFGAP2 OR8K3 LCORL ZFR2 UBLCP1 MCHR1 ATP10B KRT32 OLFML2A CNOT6 COL28A1 MAP3K20 LRRC1 ATP1B1 BRAP CXCL3 RBPMS2 NRXN3 GET3 ABT1 RCBTB1 EDNRB MT1A TSPY3 ADAMTS3 APOBEC3H ANLN SYNPO ATP4A MEIG1 NHSL3 MT2A AP3B2 ZNF414 SLC27A4 TYROBP TMPRSS11D TGFB2 CLC SYDE1 PRKX STK32B PALS1 PLD4 TXNIP ADAM11 HCRT YBX3 CGA LDLRAD3 EXOSC6 PORCN CHST6 ZNF830 C15orf62 IGFBPL1 CLSTN3 TMEM119 B3GLCT HLA-DQB1 SEC16B TONSL REST GAP43 SCIN TJP3 KCNK12 LPIN2 TRIP10 KCNE4 OSBPL11 TRIM67 NR1H2 PCSK1 PECAM1 ATP1A2 SLC7A2 NPNT GGTLC2 ACBD4 GAS1 PHYHIP BRD2 PRR20D EPAS1 RMDN1 GPR21 GPR42 MAN2B1 SOWAHC MEGF6 GPR158 FAM131A DCAF1 RPP14 IGFBP4 OR10J5 RAB40C BSCL2 COL6A3 KRTAP10-5 WIPF3 PIPOX MYC GRIN2D FAM89A CYP2A13 SERPINE2 SLC43A1 CDON VPS18 NDOR1 OSCAR TREM2 POF1B ADA RAMP2 OAZ3 ACP5 MICU3 MAP4K3 EEPD1 LENG8 TMEM11 HTR1E CRCP SIK1 LCN9 CDC42EP4 CHRNB4 HADHA CLDN3 ARMC9 C6orf141 PXDN SCN4B ICAM2 MYOF KLKB1 PLCL2 ZFYVE27 KRTAP11-1 CCDC144A STMN3 SCAMP2 PARVG CIT CTSH ATP10D ZNF224 CAVIN4 DUXA SDR16C5 ZCCHC24 NPTX1 SLC6A17 VCAN DUX4 PGAP6 SCN10A OGN DGCR8 ADCYAP1 RNF175 EHD3 NEK9 EGR4 GPNMB BTD FGD6 PSAPL1 LAT2 CD59 RTN3 SF3B3 ATF6B DSE CYP3A4 SHISA3 THG1L CDK5 TWSG1 TAF1L KCNN4 LAMA4 ACAP2 NICN1 STAG3 KRT35 OR2G6 TOR1AIP2 SELENOP GAS2L3 CD160 UBASH3B SERPIND1 DPP6 TLR2 GPT UBN1 TMCO5A NDUFAF7 OR4F17 DEUP1 C11orf86 IGFL1 KDM5D CCNI2 ERCC6L2 TMEM47 BCKDHA MACF1 RGCC HTR6 CLIP3 C2orf66 ECE1 TSSK1B BAHD1 CNOT3 WFDC6 ANGPT2 ZBTB44 SLCO4A1 EFNA5 SLC39A13 TMEM178A LCP1 EFHD1 PRMT8 NDST3 APOLD1 KCTD12 SLCO4C1 IL1R2 PCMT1 RHEX CALHM2 TCF25 CTSS PDK1 IER2 APLF BTBD8 PTPRZ1 GABARAP FAM114A1 TP53INP1 OR6K2 IGFBP5 TMEM8B DNAJB9 SERPINB13 DSP ISLR KCNN3 SLC52A3 RGPD4 DHRS3 ZNF423 KIF7 PAPSS2 PDE1C SRARP CNGA1 PEX11A XXYLT1 GPR37 AP5Z1 PPIC KLC1 UHRF2 LRATD2 CD47 TMEM175 NAPB GAGE12E CATSPERZ MZT2B NSG2 CDIN1 KHDC1 PNMA3 SLC45A1 REC114 AEN PTGDR2 VWC2 COPG2 AQP3 JAK2 CDK7 MILR1 B4GALT1 CNTNAP2 DOCK5 NDUFS8 ITGB8 ST8SIA3 SYT13 SEMA5A HEYL RBM15B DUX3 ALDH1A1 MEX3C ADIPOR2 PAGE4 EPM2AIP1 GPRC5D APLNR DEFA3 GIMAP8 FOXC1 SERPINB4 COG2 PIN1 SPINT2 TGIF2LX HGH1 OR51A2 ZBTB20 PIK3R3 DCLK3 TAB2 GSK3A SMO TUSC1 ATP6V0C GARIN5B LRIG2 TAC1 ICAM1 EGLN3 ABCE1 ZNF397 HSD3B2 ELAVL1 PLOD2 CEACAM4 S100P EPS8 TBC1D16 GAGE4 POGLUT2 EVC2 GPR108 AURKAIP1 TEX13B CCDC190 KRTAP19-5 PRKACG RIPOR3 GRK1 C2CD5 TSPAN5 FAIM2 HOXD4 FCGR2C ZNF304 NECAP1 PTPN23 ALMS1 KLF2 GABRB2 ALX3 KLF5 DYNLL1 CST4 SRD5A2 VAMP1 BTC SCARB1 PCDHAC2 CDCA7L VRK2 MIP SYNC OR7G3 TSPAN1 OR12D2 MBNL3 TFPI DTX3L TBC1D15 SLC34A1 DNALI1 GIMAP5 GPR4 NPTN SYS1 NDFIP1 GUCD1 CRABP1 NAA38 RCOR2 PLK3 UBE2K FNIP2 ZNF438 SYT4 NAP1L3 MICOS13 TUBA4A MBD3 GPR15 FOXD4L6 CLEC18C MLLT11 GRAMD1C PLAAT4 RAD51AP1 ATP6V1E2 RCE1 TSNAXIP1 PPFIBP2 SOSTDC1 EFEMP2 GAD1 FHL5 PLEKHO2 DEFA6 LIPG CORO7 POLA1 VGLL3 CDY2A CRYM SLC4A11 OXR1 H1-10 RHPN1 KCTD14 NSMAF ZCCHC12 LPAR1 RGS5 PCDH15 ATP6V1B2 ULBP3 ACSBG2 ZNF835 ZNF837 ARL11 DHX34 BBS9 MAP1A VIP IL13RA1 ADH6 DDX24 GADL1 AP3M2 PDGFRB BFSP1 PPP1R26 BLM CAMKK2 KPRP ABCA1 SLC40A1 NID1 MAP4K4 UROC1 NGB MINDY1 OR5I1 GOLIM4 SPEG TGDS IL6R KCNK5 GPRIN2 DOCK8 USP11 FLT1 KDF1 CCDC184 TCP11L2 UCK2 OR51A7 MYH10 MEF2B ABLIM2 MYBL2 TIMM44 PIK3CG SRSF7 WRAP53 NPAP1 SMG9 SCG2 MAOB MMP25 UCHL1 PFKFB3 KCNJ6 PRSS2 LMF1 HSPB2 PIF1 PDE6H HMGCLL1 LRIG1 OSMR TRIM62 WNT10A CLIP2 FH SIN3B FANCB GEMIN4 DDB2 GRXCR1 AASDHPPT RBMS3 CEBPB LMAN2 SV2B TLCD3A TCEAL7 PPP1R1A TFEB PDF GTF2IRD2 NFATC2 TNK1 FOXJ1 TUBB3 CITED2 OR2T8 HABP2 ELAVL2 FUT7 TRIL USP20 TMEM132A SNAP23 ZBTB35 PYGM HSD17B14 SMCO1 FETUB GINS4 ITGAL LRIG3 ZNF395 PFKFB4 WDR90 NSMCE4A MERTK RBBP8NL GUCY2C LMAN1L LILRA1 CPQ RASL12 CCR5 DUSP23 ACSBG1 LRRC2 ESX1 MNX1 SOX5 RUNDC3B KLHL22 DEFA1 PLCG2 OR6C4 FGF22 NOL4L B4GALT6 SLC25A45 LOXL3 DIPK1B WFDC13 ZBTB26 FXYD6 FADS6 TOMM40 B9D2 SLC6A2 CXCR3 STPG1 NLN HOXC9 CALY C7 MYL12A ITIH3 LRP4 CPSF4L FAM135B FBLN1 RHOBTB3 MAGT1 COA7 ATP2B1 SLC38A2 ARHGAP18 PIK3R2 DAB2 NRN1 ARHGAP31 AXL SYT3 KRT15 ASNS TMEM52 CXCR5 LDAH LUM DNAH1 SNX33 FGF2 WSCD1 KNCN CD55 C19orf73 C2CD2L CDK17 B4GALT5 RAB31 GNAT1 PSAT1 FA2H LRFN1 LGALS13 CCDC141 PACSIN3 PTPRU PNCK CHST14 SPOCK2 PCYOX1L PTPN5 LNX2 NUP62CL PGR PEAR1 SLC30A1 TRIM56 TMSB4Y LAMA2 SELENBP1 ACACB GABRD TMEM132C EREG RASA4 IQGAP3 THY1 PAGE1 BSN SERPINA5 CYBB KMT5C FAM241B OR10Z1 HEPACAM2 TSPAN14 ELF1 HLA-DRA TRIM22 DNASE2 LRRC46 WDR81 MAP2K2 FAM234B SLC25A18 SLC15A2 PHEX SPATA33 TRIOBP SCN2A CFTR ARHGEF5 ZNF121 CDH18 PADI2 GNG3 MDFI ZNF608 WASHC1 SHISAL2B PLD6 SLC16A14 ATP5MJ ARHGAP17 CTRB1 POM121L2 PCLO SNTA1 SYTL4 TCEAL2 SAXO1 PLCZ1 EEF1E1 GIGYF2 CD83 VSNL1 TREX2 MAPKAPK3 IFITM5 SACK1E RNF152 APOC1 CASC3 ENTREP1 MRAS KRT222 GPRASP2 PIGV SST LHFPL1 TGFBR2 ZNF628 NDNF DHCR7 FBRS ZHX2 CHD5 PKD2L2 CADPS THBS2 ADGRD1 CLIC6 CD44 SYNJ1 LIMD1 PCDH18 PTPRG ARGFX HLA-DPA1 ZFHX3 RRP1 LPAR3 CRY2 CARTPT RIN2 GCG MPI CSF1R RFTN2 DHH NOP58 NADSYN1 POGLUT3 AFF2 LTBP1 ITGA6 MCAM KCNJ3 SEPTIN4 HMGN5 PLAC8L1 ERMAP AGPAT5 LPCAT2 VGF RUSC1 NRL SPACDR MT1F SNRNP70 EID2 PEG3 ZBTB7C IRAK3 TNFRSF1A NUBP2 SNX9 A2M SMCP INPP5D SEC61A2 FBXO8 EML4 NLGN3 PCNT CAPN5 CAV3 RORA OR5B17 CSTF3 PRODH NWD1 IGFL2 KLF15 ROCK1 RFLNA OR8H3 RASGRF1 DISP1 SLC2A1 SLC15A3 HSP90AB1 EEFSEC STMN2 NUMBL LIPM RAB30 ORAI2 DAPL1 SFRP1 TH GSTM3 MLLT3 CDC25B ZNF219 SLC39A12 NTF4 CXXC4 STMN4 AMZ1 ZNF792 DNAJC22 C4B SSC4D MTCL1 KCNC1 TAF7L GSTA2 PHLDB3 MYO1D PROC PLEKHA7 CCDC97 HEPH CPNE3 AKR1C1 CTSD MOV10 ALKBH6 ZFPM2 DNM3 TNNC1 AKAP13 ANTXR2 PRSS53 WAPL AHNAK2 GNG11 CREB3L4 RRH PSD2 CHST11 SVOP ZNF385D PITHD1 DCAF12 DLGAP1 KRTAP22-1 KIAA0753 KIFAP3 HTN1 F2 ANKRD37 PSMD8 CLEC4D SLC39A1 KIFC3 YWHAG MEP1B IL17A DNAI2 TGFB1I1 ITPKB NUF2 ERCC6 MAP3K1 VIM SCN2B MGME1 FLG2 GSTT4 HTR2B KRT79 UBE2E2 ZFP36L2 HECA STON1-GTF2A1L TIMP3 CISD3 RND2 TREH PDCD1 PCDHB4 MYCBP DHRS11 CDC73 BMP2 PIK3R6 SOAT1 SLC25A29 PER1 LIFR OBP2B NINJ1 CHAC1 RNF112 SIRT6 GLUL OR52N4 ATAD2B SPHKAP FGFR2 PPP2CA MS4A6E CLIC1 NDFIP2 FN1 HDAC1 GSTT1 TIMM8B B3GNT6 DEK EDNRA CIMAP2 LACRT LPCAT1 KRTAP6-2 SNAI3 GPRASP1 MID1IP1 SALL3 ZNF791 PPCDC RXFP2 RTN1 SLC38A4 ZNF540 ACSF3 PLEKHJ1 INSL5 DEFB107B MATN1 YARS1 BEX1 SECTM1 ATP6V1E1 RNF213 USE1 TUBG2 IGSF21 CNTROB KIF13B FOLR2 VASH1 PDCD6IP C8orf76 SNRPN SV2A COL12A1 SLC5A3 EPHX4 RD3 LHFPL2 HOXC8 SOX7 SURF1 OR2H2 CAVIN2 TENT5B GFOD2 IMPA1 RPS19BP1 ZNF616 SLC25A4 GLRX SOCS4 SOX14 COL4A2 MS4A8 XDH RC3H1 ZNF784 EPS15L1 ZFX STK32A MAP2K7 NEK7 FOXO6 MARVELD1 KLRB1 CCDC80 ENTPD4 CALU CYP27C1 DDIT4 ACVR1 GGCX RBFOX1 HCRTR2 CDK3 RIT2 GPX1 PYDC1 IPPK IFITM1 HCK PLIN3 CHRNB2 BLK LRCH1 GABRR3 WFIKKN1 RPRML FAM221A BUB1B NIBAN1 SERPINA7 PLEKHS1 XAGE1A TRIM47 MYDGF SERPINA6 POU3F2 D2HGDH GRIA2 EPHA4 LYZL4 ID4 SH3GL2 ACSL3 NPHP3 PCP4 ISG15 NSF ADAD2 HDIP1 EMID1 KCNA7 CHUK FOXB2 CEBPD BLID GFRA3 BCAR1 LRATD1 COL4A1 EZH1 ATP6AP1 S1PR1 AQP1 ZC3H3 LDLRAP1 PHYKPL IKZF1 TMEM108 TSPAN7 SSX2IP PTPN21 ACER3 FBXO34 SEPHS1 INSRR KICS2 USP54 FAM47E PDLIM5 ULBP1 ZCCHC14 CDRT4 AFM TEX12 MAU2 OLFM1 CSRP1 TNFSF15 CNTN1 ANTXR1 PRAG1 ATP2B2 ATP6V1D KCNA3 SFT2D2 RELL1 BORCS6 PLCXD3 OR10G7 THAP6 BEX2 MT1H DHRS7B NEXN BTBD3 ZNF488 HBQ1 PLD1 WNT9B PYROXD1 SYT16 SLC17A1 FSD1L FOXRED1 ADGRL4 TMPRSS5 ZEB1 KNOP1 EMP2 DDX21 IGSF6 DOCK1 OR10R2 CXCL8 PSMG3 ADAMTS5 HIP1 SYCE1 OR51Q1 COL4A5 BBOX1 NCMAP CFD KLHDC8B SPATA13 SYT8 MSRB3 MEP1A JUNB SP5 SPAG5 ERBIN LOC441239 MYOM1 FPR3 TRAT1 SMARCC1 CCL2 STARD10 TMEM145 TPM2 SCGB3A2 PLCB1 ETV1 STT3A KLF4 TRIM9 ESRP2 ACAP1 ZNF563 SAP30 TMEM184A CAPNS1 KRT86 CFH CEP15 C1QTNF12 SH2D6 FILIP1 CRHR2 RHOU SACK1G SAXO4 APOH CD1A CDC26 RPL36A ZNF248 CEP70 PDGFRA MKS1 DNAJC5B PTMS ZNHIT6 NPW UNC5A OMD PIP4K2A ITGB4 PNLIP TSPAN9 MOB1A TSPYL6 ANKRD42 ZNF385C TAGLN SPMIP10 HIVEP2 CNN1 HAVCR2 HEXA CA13 ATP5F1B APOBEC3B SUMF1 KALRN PITPNA CAPN1 PTPRQ PCOLCE2 NDUFS2 ZFP69 ZNF24 KCTD13 PALLD ACSS3 TNFSF12-TNFSF13 SWAP70 HP PANX2 MRPS30 NAP1L5 GSTT2 HCFC2 SLC28A3 FOXD2 BET1L SRGN CORO6 TELO2 KANK2 DPYSL3 MAP7D2 AMDHD1 ACTG1 ABHD16B NACC2 DPPA4 SSB SYCN THSD4 SLC39A8 ANO6 ELP4 LRRC32 ELOVL7 GRAMD2B PLK2 FCGRT OPRK1 HCLS1 FDXR KCNK9 TMC6 RXFP4 GATA4 SLC4A1AP CALM3 EQTN ANO4 MYEF2 TEAD2 FZR1 DAOA H3C15 SAP18 ZNF805 ACSS1 SLC38A8 TGM4 TOB1 MRPS34 UNC119B HDX AHNAK KLHL33 VEZF1 MYO16 CHAMP1 GLRA1 CEACAM3

Column: Table_3.XLSX-FC_DEGs_limma-Unnamed_0
Genes (375): APLNR PTPRN CPLX1 NFIB EFEMP2 HEBP1 TCERG1L HBQ1 SLC5A9 DNM3 CCDC9B PAN2 C19orf33 CSF1R AEBP1 PCSK4 PHB1 NWD1 EDRF1 GSTT1 H3C6 ZZEF1 RASL12 GPATCH11 CTDSP2 IGFBP5 SASS6 SCHIP1 GAD2 SPOUT1 ARAF TMEM115 NUPR1 PIAS3 MPHOSPH8 KAT2B GRAMD1A BTG1 H2AX TMEM69 KRT86 TMEM38A TRIM45 SELENOH PELI2 SMARCAL1 VSIG2 GATM WASF1 TRIL RBMS2 PCID2 C1orf162 FOXD2 RPS15A LHX4 TMEM177 H1-3 ZPLD1 PGA4 SHD ESX1 HDAC1 ANTXR1 SNAP23 FCSK SSTR3 YES1 TEAD2 ARSI ARFGEF2 CFLAR VAMP2 TRIM8 ENTPD4 PBX2 RIMKLB PLEKHM2 VAMP1 GPAT2 HPCA SLITRK2 NAT16 B4GALT3 RAMP1 ADAD2 KLF2 FBXL14 TBC1D31 FJX1 RNF207 FAM181B CPVL CST9 MTCL2 SLC15A3 MOB3A PLXNB1 GXYLT1 SIDT1 TMED1 HJURP BMERB1 CASP14 CDIN1 STAC CAVIN1 COMTD1 ADCY7 RPL26 GABRG1 FBXL6 CPXM1 INPPL1 IFT74 B4GALT1 GNA13 TRAM1 KLHL35 TMT1A SFRP2 BAG3 SLC4A8 ITGB2 PCDHB11 LYVE1 RMI2 PLEKHH2 DBI CALD1 TINAG KLHDC8B SIGLEC15 PPM1M PFN2 BRI3 TLN2 HTR1B TMEM132E TYROBP CYP4F12 ALDH18A1 LAMB4 TBPL2 RPP25 C1QTNF7 SLC37A1 FAM43A LIPT1 NDST4 ASCL1 DUS3L HEBP2 ELK1 SMARCD3 TMEM109 NME4 HAVCR2 LRRC70 NTF4 OR8B2 GSDMD ACOT11 CBS IRF4 RAB33B C1QTNF5 DDX39A NDP SETD9 OR9Q1 G3BP1 DIRAS1 PSD2 HIGD1B SLC16A3 OR10R2 PDILT SLC39A11 FBL YJEFN3 XKR9 ARL14EP ID1 SPATA17 ADAMTS1 CD74 WFS1 FAM107A KCNJ10 TARP GLS2 KANSL2 TTC38 GFAP PREB FOXN3 DSP MGARP ARX PHLDA3 PRELP CPNE3 PBX1 MRGPRX3 DNAJC11 NHERF1 CPNE5 SLC16A7 GARIN2 GPR26 SNAI2 CALHM1 CTSH ANXA6 TRIM51 NBEAL1 GCNT3 CCND1 AIFM3 RBFOX1 FCGRT METTL18 GPAA1 DNALI1 DAP DDIT4 PLCG1 TTC6 ALMS1 ABHD15 CHST7 SLC47A1 NFIA MAU2 SYS1 CCDC102A SHROOM2 PRKX RDH5 KRTAP13-4 NINL SLC13A4 SLC6A12 ICAM2 LDLRAD2 ACTA1 CCDC184 ARHGAP11B THRAP3 OTULIN MYL12A RAD9B ATP2B2 PIK3AP1 PACSIN3 TNS3 SPACA6 NTN1 TMED9 WASHC1 FOXD1 LZTS2 HLA-DMB MRPL2 PHGDH TMEM119 PKD2L1 CITED1 PAFAH1B3 LCMT2 RPL35A MT1HL1 LILRA3 SMAD4 PERP BBOX1 H2AC14 ARHGAP19 CGREF1 APOE KLKB1 PTPN3 CCDC59 C2CD2L LOXL2 AMIGO1 MGP COL22A1 VWA5B1 CDY2B ADH1A MAGEB5 GAS1 GOLGA1 DAW1 NR2F1 PIANP PIK3R2 CARTPT AP4E1 SLC22A6 KCNJ16 PRPF39 DOC2B ARB2A HIVEP1 FTO SLC38A2 TIMM50 BNIP2 VPS26C KRT34 CD44 ODAD3 CHST6 DUSP1 BMP5 ZNRF2 RPLP1 PRR16 GPR3 INS-IGF2 MAML3 PPIL4 TXLNA STXBP4 RBM7 FGFR1 DOLPP1 NLRC4 HSD17B14 DCN RPL30 TRIM27 LCP1 MFAP4 NICOL1 PKNOX2 MC4R HLA-DRA TGM6 LAMB2 EXOSC6 FIRRM GUCD1 MAP3K1 IQCK INSL3 KLF4 TMEM54 PNLIPRP2 GSX2 RPL39 PHKG1 HES1 SYTL4 NEURL4 BCDIN3D CNRIP1 LRRC75B MLST8 RPH3A TRIM47 XPO5 TEAD1 HERC5 PABPC1L INTS8 LLPH PDE1B TOB1 FBLN7 EMP3 CCL21

Column: Table_3.XLSX-CE_DEGs_limma-Unnamed_0
Genes (131): ELAC1 LMO2 RGCC CASP12 SLC25A34 SLC1A3 CYBA ARHGAP18 FMO4 LRRC8A CD81 C1QL3 ZP2 PFKP ST6GALNAC3 SOX9 MSN KLHL35 SLC6A12 VSTM2A LMTK2 OSTN CBS PRKCB STON1-GTF2A1L NUPR1 RAB29 GRIA1 TNR KCNMB4 DAO PTPRZ1 SFXN5 NMUR1 ETV5 ATG13 PDE4B KRT75 ZMIZ2 CTNND2 GIMAP1 NUP210L TTYH1 TIMP4 DCAKD STARD6 TRIB2 SLC5A3 TRIM68 RAD52 NEMP1 ZNF668 CABLES1 TUBB2B EFNA5 BSPRY MYO5A SERPINE2 TENT5C FDX2 PITX1 CDC42EP4 EFHD2 FAM156B C1orf54 ARHGAP4 APOE GSTM5 FAM110A OPRK1 VAT1L TMEM198 TNFRSF1A S1PR1 PDLIM3 RHEX HLA-DOA CHRNB2 TANC2 NUDT7 LTB GYG1 PLA2G4C DDT C2CD4D PTER SLC20A2 PLEKHH2 BTNL8 TCTN1 IPPK KRTAP8-1 H2AC8 MBD6 HLA-DRB3 CHI3L2 VEPH1 KRTAP13-2 LRRC71 AHCY ELOB CPLX3 YIF1A ENC1 SLC4A4 RHAG ZMAT4 CYP2E1 HSD11B1 ALG6 PON2 SPRED1 PAX4 CST3 ZMYND8 ALDH1A1 TPP1 SLC44A2 PTN RASSF7 DAB2 PMP22 FIGN MUSK NKAIN1 GPR37L1 ATOSB ASTL RNF208 HOXC9 C14orf132

Column: Table_2.XLS-TC_darkorange_top299-fromNode
Caption: information of the edges in the co-weighted network of each module is summarized in **Supplementary Table 2**  The detailed information of edges in the co-weighted network of each module  Click here for additional data file
Genes (33): SFT2D2 PTTG1IP ITPKB IL13RA1 ITGA6 SLC39A1 ANXA5 CFH TBL1X TEAD2 LAMB2 EHD2 STON2 IQGAP1 PALLD MAP3K20 PLXNB1 CLIC1 ANTXR1 C1QTNF5 GNA12 PDLIM5 ZFP36L1 CGNL1 FCGRT ZFP36L2 TGFBR2 DTX3L RFTN2 FN1 PRKX DCN AIFM3

Column: Table_2.XLS-TC_darkorange_top299-toNode
Genes (32): STON2 PLXNB1 IL13RA1 EHD2 RFTN2 FN1 FCGRT TBL1X SLC39A1 DCN LAMB2 ANTXR1 C1QTNF5 SFT2D2 GNA12 DTX3L IQGAP1 CGNL1 ITPKB PRKX PDLIM5 ZFP36L2 CLIC1 PTTG1IP MAP3K20 ANXA5 TEAD2 YAP1 ZFP36L1 AIFM3 TGFBR2 PALLD

Column: Table_2.XLS-FC_blue_toop299-fromNode
Genes (20): LRRC10 MAGEH1 GTF2H1 CHCHD4 PSMD14 COPS5 EAF1 CLINT1 DYNLT2B ZNF595 TRMT10C CHCHD2 C1QBP STRAP PDHB AZIN1 SLC17A5 CALM2 HAGH PPT1

Column: Table_2.XLS-FC_blue_toop299-toNode
Genes (121): ARL2BP C9orf40 PACRGL PFKM AKTIP UQCRC2 DNAJC19 GCSAML SNRPA1 GET1 TXN ZNF528 RXFP1 KIFBP UBXN2A PDHB TMEM126B ZNF506 PDCD10 PSAP SNRNP27 CYLC2 ATP5PO UQCRFS1 RDH14 RAB5A HLF ATP5PD LANCL2 SLC30A9 SELENOT TMA16 ATP5PB RALB COX19 ATAD3C ADIPOQ EFNB2 SPIN4 OAZ1 RDH11 ST3GAL5 C1QBP LRRC10 BNIP3L TAF11 STX12 CCDC14 IMP3 MCUR1 GFM1 COX7B ZNF595 SDHAF3 FEZ2 XTBD1 SEC62 UQCRH ZNF8 PSMC2 PSMB7 TRMT10C RBM48 GLRX5 RANBP9 TIGD1 ARMCX2 GTF2H2C_2 EIF2AK4 CCPG1 MRPL45 ZNF587 UROD ACBD6 PMPCB ZNF808 EIF3M ZMYM4 SNRPB2 LRCH3 UBE2Q2 BMPR2 COASY GTPBP4 MAFB NARS2 COX4I1 VPS29 ETFBKMT CUL2 WBP4 TMEM203 CMC2 ANAPC13 FRMD8 JAGN1 FOXD4L6 NME7 NDUFC1 ATP5F1B KIAA1191 MRFAP1 AGAP9 CDC50A ERICH1 IMMT VBP1 DDX1 CYP2B6 ZNF554 CDO1 AP1S2 ZNF652 IFNGR2 CAPRIN1 COMMD1 COPS5 RSL24D1 SCOC NDUFB6 RBM45

Column: Table_2.XLS-FC_skyblue_top299-fromNode
Genes (65): DRC11 TRIM8 PHB1 PLPP3 FGF2 SNRPG POU3F2 PPIP5K2 CRYM MT2A STOM CDH18 STXBP1 FERMT2 IGDCC4 PSAT1 ZNF483 RANBP3L ANTXR1 LHX2 PFKFB2 UNC79 EZR G3BP1 MYL12A TP53BP2 GABRD TTC23 TMEM47 SWAP70 PTPN13 PDLIM5 PON2 STOX1 TGFB2 HSPB8 ACACB MAPKAPK3 DPYSL3 NRXN3 WLS RHOC SAP30 NWD1 CTNNA1 GNA12 HOOK1 RGS7 LONRF2 EMX2 DNM3 WWC1 CCDC136 AK3 CHGB FGF9 ANO6 RBFOX2 RIN2 TPD52L1 GABRB2 TMBIM4 ITM2C RASGRF1 SYT2

Column: Table_2.XLS-FC_skyblue_top299-toNode
Genes (104): PPIP5K1 MT1G BBS2 ATP2B2 POU3F2 PRMT2 MYO10 VASN AQP4 AMOT RASGRF1 TGFB2 WLS SASH1 SNRPG ACKR3 UFC1 CIB1 GMFG CRYM ARHGEF6 HADHB PTPRZ1 EPS8 SOX21 SNAPIN PDLIM5 PRDX1 CLVS2 TMBIM4 RBFOX2 CCDC136 DAD1 GRAMD1C HSPB8 NTRK2 POLR2F GABRB2 DRC11 PPP1R3C TJP1 DNM3 TP53BP2 TERF2IP PFKFB2 EZR HIBADH LHX2 PON2 SLC1A2 FARP1 LAMP1 ALDH2 STOX1 PSAT1 FBLN7 FERMT2 PHB1 GPR158 GPT2 NRXN3 HSDL2 GAS7 SALL3 PLAAT4 MLIP ZFP36L2 FCGRT PLPP3 AHNAK FGF9 G3BP1 NR2E1 MAPRE1 F3 STXBP1 ALDH7A1 RAB37 CD164 BMP7 GRAMD2B FAM107A TMEM219 NREP FTH1 TFAP2C ATP6V0E1 HTRA1 CUL3 GABRD RANBP3L GPM6B WWC1 EMX2 DERA TMEM47 CD63 YAP1 GLUD1 ITM2C DPYSL3 CHGB RAB9A GOLIM4

Column: Table_2.XLS-EC_blue_top299-fromNode
Genes (58): SLC17A7 CALY DTNB CHD5 SNAP25 GNG3 SYT1 GRIA2 INA YWHAG NEFL NSG2 UCHL1 CDK5R1 SNAP91 CYFIP2 CALM3 NAP1L3 TMEM130 ST8SIA3 RGS7 CKMT1A SVOP DUSP26 BASP1 GLS SCN8A GABRG2 BSN PRKAR1B BEX5 GABRB3 RTN3 CACNA1E VSNL1 GABBR2 CACNB3 CACNG3 SLC12A5 EXTL1 MAP2 PHACTR1 SYT4 COPG2 NSF ZFR2 SH3GL2 NAPB ERC2 PNCK SCN3B BSCL2 THY1 TSPAN13 MAP7D2 RPRML PNMA3 HPCAL4

Column: Table_2.XLS-EC_blue_top299-toNode
Genes (75): PDXP SYT1 DTNB KCNQ3 CCDC92 EXTL1 GABBR2 CADPS PRRT3 NSG2 NAGPA GFOD1 SNCA PRKAR1B RAB3C THY1 ERC2 CACNA1E ATP2B1 FGF12 BASP1 SNAP25 DUSP26 NAP1L3 DMTN VSNL1 GNG3 ST8SIA3 PNMA3 PNCK TMEM130 CCDC106 GABRG2 R3HDM1 ZFR2 NSF SCN3B PRKCB ELAVL4 GRIA2 COPG2 CALM3 RTN3 KCNB1 NEFL HPCAL4 PIN1 CACNG3 GLS MAP7D2 GRIA3 ARHGAP44 YWHAG SYT13 MYT1L SLC12A5 GABRB3 RGS7BP CHD5 NCS1 STXBP1 CALY TUBA4A NAPB GRIN2A BSN RIMS2 RPRML NRSN1 C1orf216 INA UCHL1 PRICKLE1 CDK5R1 SYT4

Column: Table_2.XLS-EC_darkred_top299-fromNode
Genes (62): PHGDH TCTN1 SLC7A2 ARHGEF6 ERLIN2 MRPS34 IGDCC4 DRC11 IFI27L2 PRDX6 ADGRV1 LRIG1 CYP4F11 SLC18B1 AQP4 EFEMP1 ID4 RANBP3L MAPKAPK3 GOLIM4 ITGB8 CDK2AP1 NTRK2 NPL SLC39A12 MERTK DPYSL3 P2RY1 LIX1 NWD1 PLTP LEPROT GOLM2 GJA1 WFS1 TMBIM6 TSPAN6 ENTREP1 IL17D GABRG1 EZR BBOX1 STON2 CD81 GASK1B PAPLN PBXIP1 PRODH TST SLC14A1 CAB39L ACKR3 SOX9 WWC1 RAMP1 NADK2 FGF2 ASPH FAM167A WLS HSPB8 PEX11A

Column: Table_2.XLS-EC_darkred_top299-toNode
Genes (46): WLS SOX9 ALDH9A1 BMP7 HSPB8 HADHB P2RY1 GABRG1 MERTK NTRK2 ADD3 GOLIM4 FAM167A GJA1 WFS1 TGFB2 PAPLN ADGRV1 IFI27L2 SLC39A12 EFEMP1 LIX1 CACHD1 PRODH EZR RANBP3L ASPH FAM181B WWC1 GRAMD2B ARHGEF6 RAMP1 TSPAN6 SLC18B1 PRDX6 CETN2 NPL IL17D CYP4F11 ID4 STON2 FGF2 TMEM47 NWD1 AHCYL1 GOLM2

Column: Table_2.XLS-CE_brown_top299-fromNode
Genes (43): PORCN IGFBP1 BTD SSC4D UBE2K S100A14 HFE PRR3 SUFU MZT2B KIFC3 SLC43A1 EPX CLEC2L CYP1A1 BOLA2B FOXP3 SEC16B OTUD7B LTBP2 DHH SERPINA5 AQP3 KMT5C CD55 FLVCR1 FIGNL2 CREB3 FADS6 NUDT8 CLEC18C INSR ATP10A TIMM13 NPNT MARVELD1 ZNF563 MDFI SLC27A4 YKT6 SERPINA10 PLK3 FOXO6

Column: Table_2.XLS-CE_darkorange_top299-fromNode
Genes (34): FTH1 ACAA2 HEPACAM DDAH1 MSRB2 GOLIM4 DARS1 TMBIM6 ITM2C PHGDH TST IFI27L2 PTN SCD SERPINE2 PON2 RAB31 NPC2 PMP22 SOX2 C18orf32 CSRP1 C1orf54 SPARCL1 NDN SFXN5 MAOA CNDP2 CD81 HADHB ATP1A2 PRKCA PTPRZ1 HTRA1

Column: Table_2.XLS-CE_darkorange_top299-toNode
Genes (33): CD81 RAB31 HADHB SOX2 PTPRZ1 CSRP1 PHGDH IFI27L2 PON2 NDN CNDP2 MAOA ACAA2 DDAH1 TMBIM6 HTRA1 MT3 ALDH9A1 GOLIM4 SFXN5 TST C18orf32 SERPINE2 DARS1 HEPACAM MSRB2 SLC1A3 ATP1A2 PRKCA PTN SPARCL1 FTH1 PMP22
